Paper: PMC3002353
Source: Rummagene, which extracts columns of genes from supplementary tables. Genes are given as human symbols even where the study used another organism, and not in the table's order.

Column: 1471-2199-11-90.nxml--BestKeeper
Caption: Green PCR kit as previously described [38]. Primers were designed using PrimerExpress software version **2**  PCR primers used in this studyABL1ACTBB2MCD36EIF2B2G6PDGAPDHGUSBH3F3APOLR2KPPARAPPARDPPARGPPIBPSMB2PSMB6QARSRPL37ASRP14TUBA1TXNRD1UBE2D2
Genes (18): ABL1 ACTB B2M EIF2B2 GAPDH GUSB H3-3A POLR2K PPARA PPARD PPARG PPIB PSMB2 PSMB6 RPL37A SRP14 TUBA4A UBE2D2

Column: 1471-2199-11-90.nxml--GeNorm
Genes (18): ABL1 B2M EIF2B2 G6PD GAPDH GUSB H3-3A POLR2K PPARA PPARD PPARG PPIB PSMB2 PSMB6 SRP14 TUBA4A TXNRD1 UBE2D2

Column: 1471-2199-11-90.nxml--NormFinder
Genes (20): ABL1 ACTB B2M EIF2B2 G6PD GAPDH GUSB H3-3A POLR2K PPARA PPARD PPARG PPIB PSMB2 PSMB6 RPL37A SRP14 TUBA4A TXNRD1 UBE2D2

Column: 1471-2199-11-90.nxml--mRNA
Genes (21): ABL1 ACTB B2M CD36 EIF2B2 G6PD GAPDH GUSB H3-3A POLR2K PPARA PPARD PPARG PPIB PSMB2 PSMB6 RPL37A SRP14 TUBA4A TXNRD1 UBE2D2
